Source: Rummagene, which extracts columns of genes from supplementary tables. Genes are given as human symbols even where the study used another organism, and not in the table's order.

Genes (49): MSH6, SMARCA4, TSC1, ATM, BLM, PMS1, ERBB2, FANCC, NF1, PTEN, PBRM1, KMT2D, CTCF, FBXW7, ARID1B, FGFR1, EZH2, PPP2R1A, RNF43, CDKN2A, RB1, MLH3, PIK3R1, APC, FANCM, NFE2L2, MSH3, ARID1A, FGFR2, MAX, PIK3CA, FANCE, FH, POLE, BRCA1, RAD50, ESR1, JAK1, KRAS, MUTYH, CTNNB1, ERBB3, ATR, STK11, MYC, DICER1, TP53, MSH2, ARID2
Column: v1.xml-Table_3-Gene

Genes (19): BRCA1, MSH2, FANCM, APC, NFE2L2, FANCC, MSH6, POLE, CTNNB1, CTCF, ARID1A, EZH2, PIK3CA, ATM, PTEN, MLH3, MSH3, TSC1, NF1
Column: v1.xml-Table_4-Gene

Paper: PMC13701963
